Paper: PMC11258330
Gene lists read by software from the paper's tables and supplementary files (Rummagene). Names were converted to human gene symbols, whatever the organism studied; row order is not kept.

Column: 41467_2024_Article_50404.nxml-Table_1-Closest_gene
Genes (19): REXO1, WNT9A, CFAP99, PRDM11, KCNN3, SNU13, CDCA7, PDE1C, RCN1, AGPAT3, FOXK2, MAP2K4, ANPEP, KLC1, ANKRD26, C12orf43, XPO7, ERI3, APTX

Column: 41467_2024_Article_50404.nxml-Table_2-Closest_gene
Genes (14): UTS2, MRPS30, TERT, RPH3AL, CFLAR, HNF1B, PBX2, ZMIZ1, MYO9B, MYNN, RHOD, LRRC34, TP63, CDKN1B

Column: 41467_2024_Article_50404.nxml-Table_3-Gene
Genes (24): SAMD4B, KRT2, QSER1, HOXD4, CCND1, FN3KRP, C17orf78, ZFP57, TREH, TRIM39, B9D2, CCR9, CHRNA3, PILRA, LEPROTL1, MRM2, ARFGAP2, HELZ, HLA-DPA1, MAN2A2, RTEL1, MORC3, B3GALT4, BRD7

Column: 41467_2024_50404_MOESM4_ESM.xlsx-Supplementary_Data_2-Unnamed_8
Genes (178): NDUFA13, CMSS1, SLC22A4, LSP1, GMCL1, RAB1B, ANKRD26, TACC2, NSMCE4A, ARL17B, SETD9, TOX3, EFR3B, CENPS-CORT, SKIDA1, CCDC88C, TNNT3, SMC2, TOLLIP, FGF19, MTX1, ANXA13, ZSWIM4, SLC10A4, MCHR1, NEIL1, ZBTB34, MAPT, CBX8, SPSB4, STXBP4, AHRR, WNT3, ATE1, ZBTB38, PLA2G6, NTN4, RCCD1, ARHGAP27, BCL2L11, UTS2, ERI3, LMX1B, TMEM184B, MAP2K4, MYO9B, PELI3, ACTN1, FRYL, MRPS30, PILRA, ZBTB2, STRADB, SLC25A44, FOXK2, EXOC3, CYBRD1, ZSCAN9, GRAP2, PCM1, SETBP1, HAPLN4, CD34, ATXN10, RASA2, EFEMP2, GABBR1, ATAD5, PICK1, RTKN2, MLLT10, EGR2, HCN1, NFRKB, IMP3, ADCY3, ZMIZ1, RAD51B, NEK10, SGSM3, CLK1, KCNJ4, LINC02210-CRHR1, ATG10, FGFR2, ACSL6, L3MBTL3, FBXL7, ZBED6, TBCD, SLC4A7, SEMA4A, MANSC4, SIGIRR, UNC45A, MAST2, ISYNA1, SSBP4, CILP2, GATAD2A, MAU2, COPG2, KANSL1, SACK1F, TCF7L2, FTO, TLR1, KDELR3, AKAP12, ZNF45, HYCC2, SLC25A22, PAPPA, KCTD1, GON4L, SUGP1, MEPCE, MAP3K1, PLEKHG4B, MAN2A2, BAIAP2L2, RNF19A, CSK, PRC1, PEX14, ANP32E, RNF11, RPLP2, CDKN1A, MOB2, FILIP1L, MYC, MEX3A, TBC1D16, MAFF, ESR1, TSPAN32, GRK5, TRAK2, UBD, CDK15, SGO2, TERT, OVOL1, SGCE, RIN3, HERC6, SLC22A5, KLHDC7A, OSR1, PLEKHM1, MBOAT4, PDLIM4, ADAM29, CBY1, INHBE, EBF1, PTHLH, TEC, GAS2L1, TM6SF2, YJEFN3, RBL2, ENTPD4, PIDD1, TALDO1, QTGAL, SYNE1, GLRA3, P4HA2, ZNF18, MRPL23, LYPD5, SCAMP3, ZNF311, CDYL2, GIPR, FLACC1

Column: 41467_2024_50404_MOESM4_ESM.xlsx-Supplementary_Data_3-Unnamed_8
Genes (234): LPAR1, GATA5, IPO9, ENTPD7, LYL1, ZKSCAN1, AZGP1, POU2AF2, NAB2, ANKRD11, PARP6, C21orf58, ZNF621, NR2E3, UTP11, PNKD, BTNL2, NFYB, PLEKHG6, STAT6, ZNRF3, FADS1, BMP4, AKAP1, CDH3, TMEM91, ANO1, GABBR1, SMAD7, LTA, LIMA1, KCNN3, GLYCTK, CERS5, ABCF1, LIME1, CELF6, CFAP99, SLC26A8, METRNL, CLDN3, SH2B3, DCBLD1, LTB, TBX3, MUC21, PGM2L1, SCG5, ERGIC1, NCF2, BMP5, ABHD11, PDGFB, CACNA2D3, FADS2, LMOD1, UBE2M, LAMC1, TCF7L2, BCAR3, INPP5B, IQGAP1, CDH1, TRIM39, MAP1LC3A, LAMC2, STAT5A, BAIAP3, LAMA5, OR2AE1, GRAMD2A, POU2AF3, STARD3, CYP2F1, NXN, LSS, PHETA1, STIMATE-MUSTN1, TMT1A, ITIH1, CCND2, CDX1, TLR9, SATB2, RUFY4, RBBP8NL, DYNLT1, FAM186A, FEN1, ARPC2, TOX2, FAM216A, DDAH2, GPBAR1, SENP8, BNIP5, MYO1G, COX15, SLC6A18, PCBD2, ZNF774, PKM, TTLL13, POU5F1, SFMBT1, LRIG1, DYNLRB1, RIPOR3, TRAFD1, FASTKD4, TRIM26, IQCH, LRBA, FMN1, UNKL, SMAD3, EDN1, TRIM27, TSPAN8, PSORS1C1, SMAD9, HLA-G, SLC7A9, CRTC3, ASIC1, TNS3, BOC, C12orf43, TUBB, SKOR1, TARM1, CDK19, AQP2, UTP23, COL4A2, QTGAL, CCM2, BCKDHA, TSR3, CRACDL, CUTC, DHX16, HLA-E, SLC6A19, MPRIP, GNA12, NACAD, MYO9A, TANC1, ETS1, ZMIZ1, DNAH1, ABHD12B, HHIP, PREX1, PCNT, EPHB2, ACAD10, B9D2, TMEM116, PCDH1, BMP7, CDKN1A, SF3A3, GLT8D1, BMP2, TMBIM1, GTPBP8, ZNF446, PPP1R18, POLD3, RHPN2, SLC25A28, COPS6, PRR3, CHRDL2, DEF6, SRGAP1, SMC1B, LRRC34, MICB, TNXB, CLIC1, FHL3, PRMT2IP, ADCY1, PPT2, STARD13, A1CF, TOX, NID2, SMAD6, LRP1, MYRF, MTUS1, UBAP2, NT5DC2, GREM1, TSBP1, OSBPL2, VWA7, RYK, HAO1, TAF6, CTIF, ABI3BP, ATF1, TMEM202, WHR1, NCR3, SLC6A7, SCUBE3, KLF5, PGAP3, CCHCR1, PEDS1-UBE2V1, SLCO2A1, PELI3, SEMA4B, CABLES2, PITX1, NKX2-3, TTC22, SMARCD1, POU2AF1, DMAC2, STK39, DIP2B, SLC12A7, ZAP70, NMNAT2, NFIX, WNT7B, ZNF584

Column: 41467_2024_50404_MOESM4_ESM.xlsx-Supplementary_Data_4-Unnamed_8
Genes (8): SCARB1, ENTPD3, ITPR2, EPAS1, MYC, DPF3, DCAF4, PRKCE

Column: 41467_2024_50404_MOESM4_ESM.xlsx-Supplementary_Data_5-Unnamed_8
Genes (133): HSPA1B, WNK1, OR5V1, H3C4, BRD9, PSMA4, SLC44A4, RNASET2, MOG, SFTA2, ACTRT3, MORF4L1, IREB2, NRM, RNF5, XPO7, CRHR1, MICA, POLR1H, RNF39, CYP21A2, MRPS18B, HLA-DOB, IDH3A, MYNN, DDR1, TUBB, BTNL2, HLA-C, NUMBL, DSP, TREH, CSNK2B, H4C12, PPP1R18, DNAJB4, CHRNB4, PRDM11, H2AC13, FGF7, C6orf15, HLA-DMB, CHRNA3, HLA-DRA, TAMALIN, MPZL2, UBD, GABBR1, ZDHHC11, ABCF1, C4B, H4C4, CFLAR, PPT2, JAML, VPS52, HSD17B2, TRIM26, HLA-F, VARS2, CLIC1, ADAMTS7, PHLDB1, GPANK1, C4A, TSBP1, H2AC17, HLA-G, VWA7, ZFP57, TP63, BPTF, HLA-DMA, GTF2H4, TRIM10, RASGRF1, TERT, MUC22, POU5F1, ABHD16A, RPS6KA2, PRR3, TRIM40, FUBP1, DNAJA4, ACVR1B, TNXB, TRIM31, MCCD1, SCAND3, CHRNA4, DDX6, TRIM15, FADS1, ATF6B, FADS2, CLPTM1L, CHRNA5, HLA-A, SLC12A7, CTSH, SPRED2, NDUFS6, NOTCH4, CCHCR1, OR10C1, FEN1, EHMT2, GPSM3, BAG6, COL11A2, H3C10, KPNA2, WDR46, MUCL3, PDE1C, PRRC2A, TRIM27, BRD2, KLC1, DHX16, LPCAT1, GIPC2, TRIM39, PBX2, CDCA7, SECISBP2L, DCBLD1, C2, FLOT1, PRRT1, COPS2, PSORS1C1

Column: 41467_2024_50404_MOESM4_ESM.xlsx-Supplementary_Data_7-Unnamed_8
Genes (629): NAA50, TRAK2, GTF2A2, PMVK, KAT7, ARNT, SYNJ2BP-COX16, GMDS, POU2F1, TARS2, KIAA0513, LAMC1, USP28, ZBTB4, TNRC6B, PPP1R13B, NPBWR2, GEMIN4, ODC1, PLEKHH2, RGS17, GFOD2, PIK3C2B, DOP1B, ZBTB9, MRM2, HSPA1L, MTA3, HOXA11, B3GNT8, POT1, NFATC1, ELMOD3, GMPPB, DUSP14, ITPRIP, NKX2-1, MOG, PPM1E, MLPH, TRIM39, SRARP, TRIM40, SLC9A5, CELF3, C19orf33, SV2A, CYP21A2, UBE2Z, BRI3, TBX5, SFXN2, HELZ2, ADGRG1, THAP4, GPANK1, RYR1, PXYLP1, OR2H1, TH, XPOT, TOR2A, H4C13, GSTCD, BIK, SLC68A1, UQCC1, SETD1A, ZNF827, POLR1H, NFKBIL1, SLC7A14, SLC7A6, POU5F1, CHST14, MYO16, PPP1R36, HLA-DPA1, NKX3-1, NEU1, CHSY1, R3HCC1, PPP1R10, GON4L, WTAP, EHBP1, PPP1R11, LRRN2, CTSD, TSPO, JAZF1, GABBR1, C1QL4, RTEL1, DNASE2B, NMRAL1, LIME1, CACNB3, GATAD2A, MKS1, COPZ2, ADAMTSL4, WASHC2C, ADAM15, TFAP4, MAD1L1, GGN, ITGA6, MARCHF8, TESMIN, TBPL1, EIF3K, H2BC3, BAG6, PIK3R3, IHO1, ACAT2, P4HTM, PRTG, COX6B1, MYO9B, TUBA1C, ALB, STMN3, NOL10, ADGRG3, SKIL, DXO, CYB5R3, MVK, NFKB2, FARP2, SEC24A, DAXX, SMIM22, C12orf60, HNF1B, FGFR2, CALHM4, SACK1C, ING5, WDR6, CORO7, GPBP1L1, RPS6KL1, YJEFN3, OR2B2, MYT1, SLC12A7, MICB, HOXB9, PACSIN2, RNF39, THADA, ZBTB38, RAD51B, KLK14, ARHGAP15, CFAP44, LTAP1, TUBA1B, PACSIN1, CCND1, PDLIM4, H4C16, CTBP2, CLDN11, NSUN4, CFLAR, MAU2, SLC22A2, HFE, A4GALT, COMMD7, CYP17A1, MMP14, AAMDC, MAST2, ZFHX3, SIDT1, RARG, SH3RF1, TMEM102, PYGO2, RAI1, RNLS, CDKN2A, MECOM, COL20A1, SUFU, UNG, COL11A2, ZBTB22, DPF1, FLACC1, OSBPL5, NIF3L1, MPPED1, ZNF570, TOM1L2, LAMB2, PNLDC1, ILRUN, MIER3, C9orf78, GRB10, SMARCAD1, C2, JTB, FOXO3, PITX3, GDF7, AGPAT3, PRRT1, PC, NCEH1, PRKAR1A, KRT18, H1-7, DSE, NINL, BMPR1B, KBTBD4, LY6G5C, LRATD2, ARL3, RPH3AL, TRIM10, CFB, SLC25A37, WNT9A, LRRC34, BOC, DHH, HLA-C, TP53, SSBP3, SAMD7, GATAD2B, CDKN1A, CHRNA4, MAT2A, CSNK2B, MMP7, SMAD2, STC1, PPP1R7, SLC39A13, CPT1A, FNBP4, MUC21, DIS3L, INS, IRX4, PARD6A, MUC22, CDKN1B, KLK3, INTS3, FOXS1, KCNN3, SLC39A1, CEACAM21, SACK1F, FBRSL1, TRAPPC3L, LY6G6C, SPI1, ZBTB7B, ANXA8L1, KCNH3, DCST1, TM6SF2, RASSF3, PRRC2A, MDFI, APH1A, TREML1, TPX2, BLTP3A, RHOBTB2, ALOX5, SLC6A18, CERS2, OPRL1, CDC42SE1, HLA-A, GPR160, PRKCH, EXOC3L1, CORO7-PAM16, ATP9B, LTBP2, PPP1R18, GPRC6A, HOXA7, KLK10, MRM3, NKX2-8, NFASC, TCF7L2, KLK4, C14orf39, ETS2, ABCG8, COL2A1, DDR1, SAXO1, NRM, PSORS1C2, TBX1, LMTK2, ITGB8, FLOT1, PDK1, SFTA2, MCL1, LKAAEAR1, BSN, CLIC1, TCP1, KRT8, MRPS21, PSORS1C1, CREB3L4, HLA-DOA, ARFRP1, CATSPERG, SENP6, IGF1, MYEOV, TNXB, ANO7, CASP10, PPA2, PDIA6, HAAO, NDUFAF3, KCNK6, SIK2, IGF2R, H3C1, KCNQ1, ZNF687, SOX18, EVX1, PIM1, DDAH2, HLA-B, ABCF1, UBAP2L, KDSR, KMT2D, STK25, CLPTM1L, MGLL, DRC2, IGF1R, TCF19, IGF2, KBTBD12, USP20, PRKAR2A, MCCD1, BNIP2, NOTCH4, ERFL, C11orf65, TAP2, ZSCAN26, DHX9, DOC2A, RFX6, PM20D1, SPDEF, RHOD, PEX14, FGF19, KRT77, CCDC71, BAIAP2L1, HLA-DQA2, POM121L2, SETD9, ACTN4, TOR1B, SDHAF4, GPX1, HCN3, FOXP4, GINS1, ZNF607, ARHGAP27, SH2D6, TRIM15, HAUS8, ATG4B, IDI2, ARMC2, APOLD1, TSBP1, THBS3, ENTPD6, APOM, KCNH8, ZFP36L2, SIRAL2, KCNQ2, STRADB, POLDIP3, CEP57L1, DDX39B, FAM111B, CDC42EP3, OTX1, MICA, CSAD, UCKL1, SLC26A9, PPDPF, CSTPP1, CPNE1, TSEN15, RBM23, C6orf15, TRIM31, MUC1, FMN1, PARPBP, PAIP1, ZDHHC7, SIX6, UGP2, KLF7, MUCL3, CHD7, ENTPD4, SEPTIN2, STXBP1, C14orf93, PRC1, TAX1BP1, ZBTB46, H2AJ, RPRD2, NUP37, SHROOM3, CHRNB1, RAB29, CTU1, VPS52, RAD51C, GOLPH3L, C6orf136, RASSF6, MEX3A, VWA7, RMDN3, GRHL1, ABCC5, SIX4, SKIC2, PPP1CA, DAGLA, TASOR2, RUVBL1, EEFSEC, NEK6, LTO1, S100A16, EFCAB6, TACC1, WBP1L, FAF1, DRC3, ST3GAL5, HLA-G, S100A6, SLC41A1, PDLIM5, SLC6A3, B3GALT4, PFKM, ZNF462, VAMP8, MDM4, OAZ3, C6orf47, SNAPC5, HSD17B2, HLA-DMA, SFTPB, LPCAT1, USP4, HLA-F, GMEB2, HLA-DMB, MDH1, NUP210L, ACACA, PYGB, ELMO3, NF1, TEX14, CNNM2, PASK, PROP1, SOD2, HLA-DQB2, RAB25, TSNAXIP1, FAM53B, BTN3A2, SCRN2, NEDD9, EHMT2, TERT, CHMP2B, NANP, PPP1R14A, KDM6B, CCDC17, TTBK1, UBE3A, PSMD8, MRPL21, TET2, PCNX3, CCHCR1, LMBR1L, TPCN2, SPINT2, ENSA, TCEA2, HDLBP, GATA2, ARIH2, NCK1, FERMT2, ZNF236, NCKAP5, CLIC6, STARD6, CLEC11A, KCTD10, B3GNT2, SP7, FADS2, LPAR2, SLC2A4RG, ROS1, PWWP2A, JADE2, ANXA11, TRIM26, POLD1, GPSM3, DCST2, BTNL2, NUF2, NDUFS6, PRKACB, TNS3, VPS53, GDF5, ARFGAP2, KIFC1, INTS12, TAPBP, MAML3, SYNGAP1, ARFGAP1, SEC61A1, SIPA1L3, FMNL3, ZNF311, ACTR1A, HOXA2, TSLIG3C, SLC45A3, UBAP2, HOXA13, PPT2, ANPEP, GGCX, TECPR1, MRPL45, COL23A1, NIBAN2, B3GAT1, CDH1, RAPGEF4, CHAC1, PMF1, ASCL2, ANKS1A, ABHD12, SREBF1, TMED10, KRT1, VARS2, RPL22L1, HPCAL1, CLK1, PPP1CC, CRTC2, POLI, SNRPC, RSPH4A, PAX9, MYO15A, VAMP5, GLYATL1, PSMC3, ZFP57, SLC22A3, CTSK, EIF4B, CHMP7, HNRNPUL1, LY6G5B, RPP21, AGBL4, PHC3, MPHOSPH6, MCAT, SCUBE1, UCN2, CEP250

Column: 41467_2024_50404_MOESM4_ESM.xlsx-Supplementary_Data_8-Unnamed_8
Genes (57): ACOXL, PKNOX2, RXRB, PCNT, ZDHHC11, IP6K3, GPR179, HEATR3, SLC9B1, CENPE, CEP290, MAD1L1, APTX, TAPBP, HNF1B, LSS, CLPTM1L, LPCAT1, SLC25A44, POLR3H, SNU13, CUTA, NUP43, HSD17B8, LRP11, KITLG, ARHGAP26, MCM3AP, SYNRG, KANK1, RGL2, BCL2L11, SLC7A14, LEMD2, REXO1, BRD9, KATNA1, FGF1, SYNGAP1, RAD51C, UCK2, BDH2, YBEY, RFWD3, UBE2D3, TERT, INTS1, PCMT1, NKD2, PRTG, ACACA, PPM1E, GAB2, PHC3, MLN, ZFPM1, ZMYND19

Column: 41467_2024_50404_MOESM4_ESM.xlsx-Supplementary_Data_9-Unnamed_6
Genes (76): AOC2, SCAND1, ZBTB2, CITED4, SNRPE, FILIP1L, MRPS30, RSPO3, SKIDA1, SIVA1, DNAJC27, ADO, ABO, ESR1, PEX14, RANBP9, NSUN4, ULK3, TLR6, CDCA7, KLHDC7A, PRC1, LYL1, NBPF26, OVCH1, LRRC37A, STC1, GRHL1, FGFR2, HSPA4, POLR2J, NTN4, YJEFN3, MIER3, ZNF19, KREMEN1, XBP1, CFL1, BCL2L11, LMX1B, LYPD5, DCLRE1B, MRTFA, SAMD1, MARCHF11, HNF4G, CDKN2C, PAX9, LTO1, TERT, BAIAP2L1, FDXACB1, GSTM1, GIPR, ABRAXAS1, TEFM, IRF2BPL, ZBTB38, IGF2, VGLL3, FLACC1, AKAP9, SREBF2, GDI2, SLC4A7, INHBB, GPR161, KCTD1, TRIM46, PTH1R, L3MBTL3, R3HDM2, PPM1K, HSF2, SMC2, STXBP4

Column: 41467_2024_50404_MOESM4_ESM.xlsx-Supplementary_Data_10-Unnamed_5
Genes (75): ABHD11, ITIH5, RIBC2, DCBLD1, JPH2, SMAD3, BRD3, TERT, MAB21L2, RIPOR3, CFAP44, UTP23, SFTPA2, CHRDL2, OR2AE1, UGT8, TCF7L2, CATSPER3, CDX1, KLF5, B9D2, FHL3, EDNRB, ACTR1B, FEN1, HLA-DQA1, MYNN, TANC1, LMOD1, ZNF774, ANKRD10, SMAD1, LAMC1, TOX, BMP4, TTC22, FUT3, TET2, A1CF, TNFRSF6B, SMAD9, HLA-G, ZBTB45, CDH1, RYK, NXN, CNNM2, SH2B3, SMAD6, TMBIM1, PKM, BMP5, TSPAN8, PDGFB, PLEKHG6, WNT4, POU5F1B, ZNRF3, PCNT, BMP7, DACT1, MAP1LC3A, NID2, FASTKD4, ATF1, TTC33, STIMATE, LRP1, LPAR1, RHPN2, SPACA4, BMP2, ATXN7, GNA12, TMEM238L

Column: 41467_2024_50404_MOESM4_ESM.xlsx-Supplementary_Data_12-Unnamed_6
Genes (20): MOG, SLC6A3, KPNA2, CHRNA5, CLDN18, MPHOSPH6, HLA-DQB1, DSP, RNASET2, TP63, CYP2A6, FADS1, DCBLD1, SECISBP2L, ACVR1B, CCHCR1, RAD52, MPZL3, STN1, BTN1A1

Column: 41467_2024_50404_MOESM4_ESM.xlsx-Supplementary_Data_14-Unnamed_6
Genes (84): JADE2, MLPH, TBX1, RUVBL1, CBR3, ZNF607, SESN1, RBM23, SETD9, PIM1, MOB2, PDK1, MYO9B, HIBADH, RGS17, WTAP, RAB29, TOR1A, PSMB7, BMPR1B, GSTO2, EFHD1, CORT, TXN, SNRPC, RHOD, RIF1, TACC1, GPR19, PRR12, RASSF6, ACP3, ADAM15, ATP2A2, MMP7, CENPT, AKTIP, ZNF236, THADA, DNMT3B, NSUN4, SYNJ2BP, PPP1R14A, FMN1, SKIL, RPS6KL1, LDAH, GGCX, CTBP2, HNF1B, BTNL2, GMPPB, HAUS6, TLCD3A, UBE2E2, RPUSD2, EMSY, POLR1H, PPP1R13B, RPS3A, UQCC1, TMEM102, MADD, SUPT4H1, FLACC1, POU5F1B, TMEM204, WASHC3, DNASE2B, SIDT1, ADAMTS9, L3MBTL3, ZDHHC7, MCAT, DHX36, BHLHA15, CHMP2B, TMPRSS2, C14orf39, TRIM59, ARL3, HDGF, POLI, TASOR2

Column: 41467_2024_50404_MOESM4_ESM.xlsx-Supplementary_Data_15-Unnamed_6
Genes (16): PMF1, SP1, RFWD3, RPL4, GPR160, DYSF, UCK2, HEATR3, USP36, TMTC3, BDH2, PITX1, TERT, RAD51C, LATS1, ANAPC2

Column: 41467_2024_50404_MOESM4_ESM.xlsx-Supplementary_Data_22-Unnamed_3
Genes (24): HLA-DRB1, HLA-DRB5, SEC31B, GNA12, RHBDL2, POU2AF3, SPICE1, HLA-DRA, B9D2, TSNAXIP1, CPNE5, SMAD9, CABLES2, METTL27, HLA-DPA1, CYP27A1, HLA-DPB1, HLA-DMA, MAN2A2, RDH16, NKX2-3, MAF, FN3KRP, SKIC2

Column: 41467_2024_50404_MOESM4_ESM.xlsx-Supplementary_Data_24-Unnamed_3
Genes (35): NOL11, BRD9, PSORS1C2, KRT2, IDH3A, HELZ, BPTF, MINAR1, HFE, SCAND3, MECOM, ZFP57, VARS1, DHX16, TREH, BTN3A2, MOG, LY6G6C, CHRNA3, PGBD1, TRIM40, TRIM26, TRIM39, SLC12A7, RNF39, ABCF1, EXOC3, HYOU1, TRIM31, VARS2, LY6G5B, CCR6, CCHCR1, MRPS18B, CRABP1

Column: 41467_2024_50404_MOESM4_ESM.xlsx-Supplementary_Data_25-Unnamed_3
Genes (13): WNT3, C1QL1, NSF, QSER1, CDC27, ARHGAP27, LRRC37A2, HOXD9, LRRC37A, ATP5MC3, ARL17A, HOXD4, MAPT

Column: 41467_2024_50404_MOESM4_ESM.xlsx-Supplementary_Data_26-Unnamed_3
Genes (41): C1GALT1C1L, ETNK2, RBM8A, VPS8, HLA-DQA2, ZFP57, WDPCP, FPR3, ARFGAP2, PFKFB4, TBC1D3L, OR2I1, C1QTNF4, CHFR, RAD23B, RTEL1, PPBP, MCOLN2, KIFC1, ALKBH2, RGL2, PKDREJ, CRYAB, MORC3, MAFK, MOG, RXRB, DUSP14, THADA, PFDN6, RIBC2, CTDP1, ABCE1, SAMD4B, KLF4, ALDH3B1, PODXL2, NFAM1, MZT1, CPSF3, VPS45

Column: 41467_2024_50404_MOESM4_ESM.xlsx-Supplementary_Data_27-Unnamed_3
Genes (6): B3GALT4, BRD7, SMG8, C17orf78, TMEM184A, MRM2
